Paper: PMC10339681
Source: Rummagene, which extracts columns of genes from supplementary tables. Genes are given as human symbols even where the study used another organism, and not in the table's order.

Column: CCHTS-26-2226.pdf-4-Gene
Genes (10): RTKN2, AGER, FHL1, ADH1B, CAV1, FOSB, CAVIN2, CLDN18, FMO2, SLIT3
